Paper: PMC6034836
Source: Rummagene, which extracts columns of genes from supplementary tables. Genes are given as human symbols even where the study used another organism, and not in the table's order.

Column: pone.0200210.s001.xlsx-Hoja1-Upregulated_genes_in_fibroblasts_transduced_with_GPA_and_treated_with_RA_and_EGF_P-value_0_01_FC_2
Caption: hFIB cultures grown in RA&EGF was compared to that from non-treated control hFIBs cells (**S1**)  Upregulated genes in fibroblasts transduced with GPA and treated with RA and EGF.(XLSX)  Click here for additional data file
Genes (1822): DEPP1, INSYN2A, SHOX2, SPNS2, GALNT13, SCUBE1, INSC, HEXD, KCNH2, MMP17, UBXN6, ACSS2, TSHR, NCKAP5L, GLCCI1, PTPRU, PRKD2, CAMK2A, PLEKHG6, GRIA1, GALNT17, DMGDH, APOBEC3H, ZDHHC15, ARRDC2, FYB1, KEAP1, PACSIN1, FBXL15, EPGN, REEP2, CD52, CHI3L1, PNPLA7, TINAGL1, MFSD6, CMKLR1, GRK2, TBX1, AKAP1, FGL2, EGLN3, HES6, RHPN1, BMP4, HES2, PCDH7, TMEM140, GSR, GRAMD2A, SHFL, CCNDBP1, BTN3A1, CCL8, FGF9, ABCA2, CHRNB1, SLC50A1, NMI, SLC2A5, SCRIB, CLU, PPFIA3, MCRIP2, PROKR1, SYTL2, DACT3, PLIN1, APBA2, TKT, VGF, PANX2, CDH26, CORO6, GMPR, DHX30, APOL3, CLCN1, COL8A2, NR4A1, DRD4, ZBTB42, TMCC3, MYCL, KLHL26, ATF3, MED14, SCN3B, CARD19, EVA1B, RSPO3, LOXL4, JAG2, PHPT1, TRPT1, CCDC102B, BANK1, RASL12, MYO15A, DUSP6, GJD4, IHH, CCER2, MTSS1, BLVRB, AKAP8L, DDX60L, AKR1B10, GNPTG, TAFA3, NT5M, LLGL2, PKIB, RBM20, RAB11FIP3, FAM86B1, ZFTRAF1, PEX5, AGTR1, TMEM191B, TECPR1, SOCS1, MGAT4A, APOBEC3D, DNAH1, TERF2IP, KIAA0513, INPP5J, HMCES, PHC2, CCL1, SLC34A3, BMF, OCIAD2, ABCA10, GIT1, THRA, PALM, TMEM259, ST8SIA5, VWA7, SYT7, USF2, MAPK11, BMP8B, HIC1, RIMS3, ARRB1, GPRASP1, FAM50B, ZNF385C, BCR, RTP4, H1-2, HSD17B10, FHIT, HMGA1, SFRP4, DVL1, HLA-DOB, CARNS1, ABCA13, PIDD1, TAP2, INKA2, HIPK2, GLIS2, COQ9, SLC7A4, RAB24, RTL8A, CCDC78, H2BC21, TNFRSF18, PLAU, PEX6, SMIM1, C1orf115, GADD45A, EXOSC4, PLSCR1, GSN, PI4KB, TPD52, SDSL, GYPC, THSD7A, PXYLP1, MIDN, MTUS1, ANXA10, H2BC15, PLEKHF1, PEX16, ANKRD29, NGEF, RGS14, RAPGEFL1, TRIB2, RSAD2, H2BC18, AGTRAP, ATRNL1, DNMT3A, SPAG8, B3GALT4, DEDD2, RXFP1, STX11, NRROS, ZNF219, ZBTB7B, CARD10, NPTX1, SESN3, RANBP10, TMEM63A, ITPR1, C19orf38, C3, ZBTB20, KRT39, IFIT3, MAML3, ASPA, KMT2D, TMEM38A, RCOR2, LONRF3, NOL4L, TMEM86A, GFI1, PLXDC2, GRHL1, ZNF524, BATF2, SPAG4, CXCL10, RBM11, CPNE4, MX1, TOB1, HLA-A, PLXNB1, SLC12A7, PPP1R9A, HLA-C, CAMK2B, BTN3A3, KCNV1, NPTX2, LAMA5, NTRK1, SLC47A2, DCAF5, ALDOB, PPL, MMP28, ZNF703, PRKAA2, RNF208, MBLAC1, ATG9B, ABLIM2, RASD1, TMEM134, TACC2, PCBD1, CCDC27, RARRES1, CRHBP, SLC40A1, SCAND1, EFCAB12, SPTB, SAXO4, MARCHF2, SLC37A1, FBXO6, PCSK2, DPM3, DDRGK1, SOX6, MYO7A, TNFRSF1B, RAI1, LBX2, PRKCD, SUFU, C3AR1, HECTD4, SCD, ABCA9, CELSR2, KIF1A, ARID5A, NIT1, CKB, NAT16, FLRT3, SHTN1, ARMC5, DRAXIN, TLCD1, ETFRF1, BIRC7, AKR1C3, SIPA1, PIP4K2C, NINL, GPLD1, NR2F1, HAS3, ABTB2, IGDCC4, FGF11, APOE, SESN1, NELL2, CAND2, PRR35, SLC4A11, NECAB3, SLC26A4, ABCA12, HERC6, SLCO2B1, COXFA4L3, SERPINF1, STN1, DBNDD1, ADGRB2, TACSTD2, CYRIA, TNFSF10, EMID1, CYP1A1, MMRN2, IP6K3, CIAO2B, EEF1A2, IL1B, CDIP1, ANO7, HSPA12A, CACNA1I, SLC15A2, CCDC88B, PTPRS, HAS1, TNFRSF10A, AGRN, CCDC141, STC1, ZNHIT2, BAIAP3, ASPDH, MINK1, EME2, NECAB2, KRT17, SAMD14, ITGB7, CCN4, ACER2, TLL1, TMEM132A, TINCR, TRPM8, MED12L, PLEKHM1, RAD9A, PLN, DIPK2A, MAN2A2, ZNF513, IL15, NR4A2, RAB38, RBCK1, FAM3A, PCSK6, DUSP23, DUSP8, IRF3, SOX8, TNIK, SLC25A27, PLEKHA6, NHLH2, A4GALT, SLC6A6, DCSTAMP, OSR1, G6PD, FAM241A, DOCK4, SLC38A11, SBF1, GDF7, DPYSL4, DDB2, SYTL5, RNASET2, LPAR6, SLC17A3, PLEKHH1, FBXW10, NATD1, BMP6, BBC3, THPO, PLK3, CHST11, ENTPD2, SEMA3G, IFITM10, STMN3, FDXR, SYTL1, BCL2L1, RILP, ESPN, LHX6, ENKD1, FAM131B, THBS2, PDLIM4, ATG4B, HLA-G, TMEM8B, GBP4, MPZ, TGM2, AGPAT2, NAP1L5, CPE, LRRC17, ABCA3, H2AJ, CCDC106, SHISA4, CDC34, TP53I13, GDF11, SCX, MRPL34, YBX2, UBA7, STAT3, ZSCAN18, CLEC18B, PROX1, EEPD1, JMY, TMIE, NFKB2, PGPEP1, TMEM229B, ANKRD35, GALNT3, CRTC1, DTX3L, LDB3, SYT12, DIO3, RNF223, PTPRE, HERC5, SLC23A2, POR, GRAMD4, RAB11FIP1, CYTH4, JADE2, CYP27A1, TMC6, OSBP2, CCL2, AJM1, TMEM74, LY6E, VAV3, HBQ1, FOXA1, REC8, SBK3, TRIM47, EMC3, PARM1, MAL2, EGR3, KCNK15, MAP1LC3A, OR52N4, ZNF444, ANK1, CHRD, CAPN12, CDKN1C, COL26A1, IL17RC, KLRC3, PLCXD3, TAC1, ATP2A3, H4C12, GSAP, SEMA4B, ZNFX1, VWCE, LYPLA2, BIRC3, CXXC5, NKPD1, SLCO4A1, CDH23, ADAMTS15, HBD, EXOC3L4, TRIM22, UBE2J2, NDFIP2, TRIM62, ULK1, REM2, SIK3, THBD, PRKX, RGS3, DAPK1, PTP4A3, GPR62, RUFY4, ICOSLG, RELT, RGCC, ANKRD10, FIBIN, HPCAL1, BTBD19, MOB2, LRRC75A, ETV7, POLR3E, IL18R1, GAMT, LRRN1, ZNF395, LOXHD1, TLCD4, STRA6, PSD, NCBP2AS2, SRPK3, SEPTIN5, PALMD, TDO2, GNL1, CTXN1, HCRTR1, NTN5, PSMB8, TOR4A, TNNC1, BCL6B, CFLAR, USH1G, NPPC, CHST2, EXOC6, C8orf82, UBTD1, SLC27A2, RING1, DLX3, CDKN2B, CLBA1, ANKRD53, TNXB, HDAC4, FSTL4, MYH8, TRIM17, HTR2A, SPTLC3, BST2, IL1RN, LDHD, NTN3, BAZ2A, CELSR1, CRYBA2, ORAI3, H2BC11, ETNPPL, SLC6A7, SLC22A23, SQLE, PHLDA2, ADH1C, INSIG1, SEMA6B, IL1A, SCN11A, CENPV, TUBA4A, TUT7, TMEM102, FGFR4, ANK3, TJP3, MATCAP2, PARD6A, CFAP90, CLSTN2, CSF3, CX3CL1, SMTNL1, PRRT3, MADD, ZC3H12A, OASL, TSEN34, ECEL1, EDNRB, GLRB, HBE1, TNFSF18, ZER1, MCOLN3, LEFTY1, IL17RB, DNAJC4, PRR7, PODXL2, PRCD, TCN2, SAMD10, MMP23B, CBFA2T3, TPRN, MFSD12, RNF44, BRINP1, KCNF1, RNF207, UCN, LRRC25, MID1IP1, SPTA1, EFNA3, TSC22D4, CST6, EPHA4, ENPP4, EIF4E3, IQCN, VSIR, TNFSF9, MAPT, CBX4, MLNR, MCF2L2, CEL, RRAD, CYP2S1, EGR1, FAM3B, DDX60, IGF2, LGALSL, DGKH, SMIM5, CTU1, PARP12, DUSP15, MROH6, ZNF580, TRIM8, NEU1, H4C9, TAPBPL, RAB3IP, COL28A1, CSPG5, PPP1R9B, CYP21A2, PTGDS, OXT, GAL, GAA, POU4F3, FOSB, IL1RAPL1, MISP, PARP15, MAPRE3, GGA2, EPHX1, NR1H3, ZNF462, ARHGAP9, RIBC1, SLC2A4, COL9A3, ISG20, NUDT22, CREG1, DHX58, CCDC28B, ASPSCR1, SALL2, ACHE, RBM38, GALNT7, CSK, FBXO44, GCA, NFAM1, H2AC6, PARP14, GLYCTK, CYSRT1, PTPRH, CHST13, CD7, CAPN5, CMPK2, PNPLA2, STAP2, ABLIM3, SAMD9, SMIM3, PPM1E, LBP, C2CD4C, RFX2, PLIN4, USP20, P2RX6, SMIM10L2A, ESRRA, TMT1B, SVIP, TXNIP, SIRT7, NRG2, TM7SF2, LGALS9, HCN4, C4A, BDKRB2, VAMP5, DHCR7, APOBEC3G, ARHGEF37, P2RY2, EXOC3L1, ALDOC, PITPNM2, BICDL1, FABP3, ENPP5, SCN5A, VPS13C, BHMT, SLC14A1, DNAAF3, TDRKH, MAMDC2, LTBP4, HTRA3, SNX33, DEAF1, SNCG, MFNG, GPRC5C, ARAP2, KCNJ14, P4HTM, SORCS1, AHDC1, MYOM1, SLC66A1, SSH3, TEC, PWWP2B, CBLN2, LMNTD2, TRIB1, ELMOD1, SHC2, PRSS50, CNKSR2, ZNF787, ASPNAT, RASL11A, ARHGAP44, ATP2B3, MAF, PKN1, HOXB8, GRINA, SPOCK2, FEV, SPARCL1, COQ8A, NKD2, LRRN4CL, MAPKAPK3, STEAP4, PTGIR, SLC17A7, EMILIN3, PPP2R5A, AP1S3, ZNF385A, SERPINB13, FAM43A, ROGDI, PTGER4, CA11, SREBF2, STK40, CHD7, AOC2, CYP26B1, ITPKC, SERINC2, FRY, VPS37D, CDH5, CES2, NINJ1, OGFR, ZMIZ2, MRGPRE, TRAPPC6A, AKR1B15, BTN3A2, NEFL, ASGR1, PDK4, IFT140, CEP170B, H2AC13, FNDC5, SIRT6, PDXP, LYPD5, SV2B, JPH1, RHBDF1, ANGPTL4, ST8SIA4, NR4A3, SYNPO, KLHL24, NCDN, FAM20C, MAP1LC3C, ARVCF, TBXAS1, ECHDC2, ANXA9, REPIN1, ATOH1, DOC2B, FGR, DLL4, RNF31, COL14A1, B3GAT3, HOXB4, TSPAN11, HMGCS1, CASP1, KRT23, SERPINF2, SIPA1L2, PLAT, XAF1, PLCH2, LRRC74B, METRN, TOM1, IL15RA, SHC1, FRMD8, PARD6B, SRXN1, RASSF7, CXCR4, ACSS1, KLLN, ZMYND15, HGF, DLK2, SPINT2, KIF21A, FLYWCH1, SEMA4A, OAS2, LRRC56, ADAM15, KDM6B, CCL7, KDM4B, LONRF2, CRAT, CIC, GDF15, NLRX1, SLC6A8, H2BC5, TNFRSF4, HID1, GPR88, KHK, KIAA1755, DHRS7, PCDH1, SULF2, ANO5, CES3, IFITM1, LGI3, PDE8B, SNED1, PLXNB3, MAP7, RPS6KL1, ADCY6, TNK2, CDH15, WNT10A, ITGA7, ATP8A1, PHLDB3, SLC46A3, GPR153, GPRIN3, CCDC17, SPRY1, CASP9, NRIP1, CST3, KANK3, CTSH, H4C5, HLA-B, NMB, MR1, TMOD1, TMEM238, SIGIRR, RRAGD, ATG2A, CNGB3, PSME1, LXN, HES4, CORO2B, PIR, BCL2L11, CLCF1, MXI1, CBX6, TMEM121B, NKD1, ST6GALNAC4, RHBDL1, DAGLA, GMIP, MGP, AK9, DNASE1L2, APOD, RET, BSN, LRRC73, CHRM4, L3MBTL3, TNFRSF14, NCKIPSD, TESC, CPZ, ISG15, GAP43, RNF157, OBSCN, TNFRSF21, PTGER1, H2AC19, DNAI3, WDR97, PPP1R1B, ABCC8, ELL, PECAM1, WBP2, MBP, GDPD4, SBK1, GSTM2, PLEKHB1, SH3TC1, CMYA5, CXCL16, ADAMTSL2, CCDC40, BCAN, PPM1L, SLURP1, CD14, RGS16, CATSPERG, SH2B2, AOC3, VDR, BMAL1, FN3K, SSBP4, HAGHL, TFEC, RAP1GAP, PRR36, PDK3, PRAM1, PDP2, SOX15, BHLHA15, SPR, USP53, WNT11, NR2F6, SPTBN2, NR0B1, SLC60A1, PSMB9, SLC48A1, SEC14L6, C4B, DGKB, PGBD5, BAG3, AKAP9, SNCB, TTYH3, IDO1, ARHGAP26, WFS1, GSDMD, SLC16A10, BTG2, SUCNR1, G0S2, IER5L, MC5R, AREG, VGLL4, GLDN, PCDH9, MCC, TEX15, OAF, DENND3, PDGFB, SMOX, ARL4C, SLC43A2, IRS1, STARD10, MANEAL, MSMO1, SPATA18, MPG, IFIT2, CYFIP2, SELENOM, LCNL1, TM7SF3, FAM131C, SBK2, TAP1, HFE, NHSL3, MYRIP, ICAM1, EPS8L2, TNFRSF10C, PTGES, KCNC4, SLC25A22, NHLRC4, BBLN, INPP5D, PARP9, KLRC2, STOX1, DUSP5, VAMP8, AMIGO1, SHC4, SEC14L2, PIERCE2, TMEM150A, WDR49, ASCL5, A2M, EPSTI1, DNAI7, C1orf56, TRIM11, PNPLA5, FBXL16, RNF224, TSLIG3C, GDPGP1, SLC15A3, P2RY1, TLCD2, SLC2A11, HIP1R, FOXO1, NPR1, LYSMD2, SOHLH1, CDKN2A, SKAP1, STEAP2, CHST1, NFKBIE, OMP, KCNMB4, PRDM12, KLRC4-KLRK1, CREB5, PIK3R1, PPM1J, WNT9A, RDH16, DUSP4, LRRN2, BCAS4, SIGLEC1, IDH2, FMNL1, NBL1, MLXIPL, ARHGEF3, PLA2G6, PER1, TFEB, MARCKSL1, TARS3, SH3BP1, CBX7, ANKRD24, HLA-F, PEBP4, PPP1R16A, BEND4, USP2, ITPKB, FASN, PSEN2, ATP6V1F, ANGPTL6, SOD2, IFI44L, RTN4R, SCG2, GFRA1, CHADL, PHLDB1, ARAP1, POU2F2, VAMP2, CCL5, INHBE, CNR1, SECTM1, ALS2CL, JUNB, ARHGAP20, APOL2, FHOD1, PDE11A, ISLR2, TMEM158, KISS1R, TCAP, UNC13A, MRPS18A, NLGN3, SERPINB9, HSD17B8, CFHR1, TP53I11, RHOD, FEZ1, DMRTA1, PITPNM3, B3GNT5, MYCBPAP, LAMB3, NHERF1, ADGRB1, CLSTN3, TAS1R1, WFIKKN1, GGTA1, RNF166, H3C10, CD300LB, S100A14, SLC52A1, NEUROG2, TF, RAB3A, EGFLAM, LYNX1, CTSD, WNT2B, ABCC3, SLC45A1, TBC1D10A, FAM174A, FAM131A, TMTC4, H2AC25, TNFSF13, MDM2, RELB, DHRS3, NOXA1, CRACR2B, ACTBL2, ANTKMT, APBA3, RAB40B, AHNAK2, NTN1, TMTC1, ISYNA1, MCTP2, PDE5A, CDCP1, UNC13D, ZCCHC24, IRF1, EGR2, OLFML2A, SOBP, RAB26, P2RY6, UBE2L6, CCL20, PSMG4, ATOSA, MMP11, MAN1C1, CCDC121, INO80C, CNPPD1, TNNT3, EPB41, SLITRK5, TNFAIP2, ALPK3, KAT2B, IGFBP2, PSTPIP2, DCHS1, USP18, KYNU, ATP6V0A1, B9D1, ITPKA, COQ8B, SYNGR2, MDK, ENKUR, N4BP2L1, CISH, TRIM21, LGALS3BP, ZNRF2, NPTXR, KLHDC8B, ADSS1, CYP26A1, ASIC3, GADL1, CRACDL, ZFPM1, SHISA8, IL17RD, TMTC2, DUSP9, RASSF5, FYCO1, PDGFD, TAF10, SMKR1, NOTUM, PLEKHH3, CACNA1H, TCF7, INAVA, MIF4GD, ZCCHC2, SOX4, PATL2, RPS6KA1, PRR5, ABCB9, SEMA3E, DDR1, PROS1, ADAM8, POU4F2, APOBEC3C, ABCA8, SRGAP3, PDGFA, STUB1, CACNA2D2, GRIN2C, EXD3, MERTK, ATP13A2, IQSEC2, PALD1, GPD1L, AQP1, TYSND1, SPEF1, TRIM35, CIPC, TGFB2, BEGAIN, POU3F1, RIGI, HSD11B2, ANKK1, FBXO2, RCSD1, NBEA, MMP15, RTL5, ZMYM2, CYP26C1, KLHL13, DGAT2, DENND2A, HELZ2, MESP2, CCN5, ABHD15, LPIN1, IRF7, NANOS1, CD82, CSDC2, EFNB1, NRARP, NIPSNAP3B, IFI27, TSC22D1, BIN1, TAMALIN, APOL1, NLRC5, NES, SATB1, PSMB10, DNALI1, DIRAS3, GSE1, BHMT2, PIPOX, H1-10, NME3, TSPAN9, ELMO1, TGFBR3L, AANAT, CARMIL1, KCNC1, RAB11B, ALDH3A2, FOXS1, EPHB6, TPPP3, HOXD1, PKDCC, LIMK1, ICAM5, TM4SF20, PLEKHG1, PARP10, GULP1, IZUMO4, MZF1, SORL1, ARRDC4, PRICKLE1, ADAMTS7, FAM174C, PRAG1, VEGFA, AMPD3, TBC1D10C, HLF, TAGLN3, PPP1R16B, CSF1, MAOB, PSTPIP1, RRM2B, ABHD2, GPX3, CHDH, SPATA32, RGR, PPM1K, NDRG2, GTPBP1, CNNM3, APOBEC3F, PRAF2, TANGO2, KCTD13, RALGDS, LRATD1, TMEM52, LGI4, AGO1, H2AC8, TBC1D24, NIPAL4, PSME2, PTGDR2, CLIC6, SMPD2, NUDT14, CLDN15, CDS1, PLEKHH2, MTHFR, SMAD3, GPSM1, HTR2C, IFIH1, GSTM5, WWC3, VMA22, GPANK1, TRIM56, LSP1, HOXB5, PIK3CB, USP19, EGFL7, RPTN, LRIG1, AGBL2, RHOF, TREH, LAMA3, ARHGAP4, FOXP4, RNF103, TBX21, AMER1, PITX3, DNAJC22, CD1D, IFI6, CHCHD10, ST14, NBEAL2, EXPH5, KIF26A, KIAA1671, CD36, PEX5L, ABCD1, CHRNA1, BLOC1S4, KCNT1, DNHD1, CLIC5, SHD, CBARP, F11R, DDN, ARHGAP30, TRAFD1, TNIP1, FAM89B, CCDC85C, MRM1, NAXE, UCP2, NDP, H2BC26, PLEKHA4, MAFB, RRP9, PLA2G4C, MOB3C, ISOC1, CDC42EP4, WSCD1, TBKBP1, SSBP3, MDGA1, FITM1, CNIH3, NFE2L3, DGCR6, WHRN, SCARF1, ZNF865, MAFF, ABHD8, SRCIN1, ZFHX2, RAB6B, PIP4P1, SERPINI1, SOX9, CLDN7, SOX18, SLC16A6, CDK20, PDE2A, ZP1, LIF, KCTD17, ZDHHC1, PIM3, VWA1, RARA, MIMS2, RND2, SPSB1, PHLDA3, SKOR1, TWF2, GRM4, TRPM2, ST3GAL4, CDX1, SATB2, GATM, FOXO6, MICALL2, NEURL1, HABP2, SLC22A5, ACSL5, MEF2D, MAP1S, TNFSF13B, CIMAP3, RRP12, AVP, PHYHIP, FAM162A, CFAP61, ARC, FOXL1, KCTD8, E4F1, GRIN1, LAGE3, GJD3, TTC39A, WDR81, PTPRK, NLRP6, GSTM3, TP73, BTN2A2, ADAM22, DAAM1, CHMP2A, ACP3, AGPAT3, EFCAB5, H4C8, PRODH, AGAP3, SLC29A1, AKAP12, SCN7A, TUSC2, HSPA4L, NOVA1, USH1C, CPA5, RBM43, ANKEF1, CNNM2, XKRX, THBS4, DGKD, ABCA7, RHBDF2, OAS3, OSGIN1, RHBDD2, C1QL4, PLAAT3, LRP5, DRD2, SEZ6, CIMAP1B, NRCAM, PML, PHETA1, SUSD2, FERMT3, C1QTNF4, WNT4, RNF19B, AGBL3, GNAZ, CC2D1A, SNORC, GSTM4, SUSD6, SQOR, CASZ1, SH3GLB2, SREBF1, MIB2, TMEFF2, PSMA6, ENTPD8, COMTD1, LRRC10B, KCNJ12, EPPK1, AQP3, SPATA2L, KLHL41, DMPK, BMP2, MAST4, JUP, DYSF, PAPLN, KCNJ11, STX1A, JAG1, NTN4, GPR179, CFAP65, NRP2, CDK5R2, TP53INP1, ARHGAP6, INSM1, ALDH3A1, KREMEN1, FBXO32, SELENOP, ANO9, INHBC, TYMP, IFI44, CXCL3, NTPCR, DNAH12, MAP3K11, PTCHD4, EPHB2, CEBPB, CTSA, H2BC12, GDF5, MELTF, TMEM170B, KMT2C, TAS1R3, TRADD, SHROOM4, EPN3, LTBP3, FOXJ1, RTN4RL2, PELI2, POPDC2, AGT, DYNLT4, BCL3, PPP1R14A, TLE1, MST1R, FLRT1, ADAM11, SQSTM1, OFD1, TGFB3, RGMA, MXD1, ACBD4, FABP5, RAG1, INKA1, TMEM129, SYNGR1, CACNA1G, HEYL, BACH2, SLC19A2, GPD1, NFE2, AKR1C2, PBXIP1, MAGIX, MAFA, RARB, ALDH5A1, SLC5A3, EFNA1, MRNIP, RBPMS2, NELFA, AQP11, MVD, KIF13B, HAGH, TAPBP, CD79A, HES7, THAP7, PDZD7, DNAH7, MINDY1, ARTN, CD40, ZIC2, CHRDL2, JUND, DOK7, IRF2, NAT14, KL, COL22A1, TPGS1, LCN12, ROPN1L, BMP8A, CD38, NAPRT, ATP6V0E2, PLAAT4, ECH1, HEXIM1, GKAP1, ALAS1, SAMD9L, MYO15B, GUCY1A2, NPNT, CFAP91, AMN1, PADI2, PPM1D, MMP7, CA7, MYO18A, ARHGAP27, RMND5A, CITED4, PCBP3, EREG, TRPV1, TCHH, PTGES3L, EFHC2, PPP1R1A, TBC1D8, ADD2, IFIT1, KCND2, ISCU, FBXL14, BHLHE40, LZTS2, IFI35, ELFN2, OSBPL7, PDE4C, MKNK2, FOXP2, SULT2B1, MPO, MESP1, SLC67A1, DPF3, CHRNA3, CDH3, GPR162, PARP8, IGFN1, OAS1, ROM1, REPS2, TCEA2, NECTIN1, SCNN1A, ADCY1, NTRK3, INSYN1

Column: pone.0200210.s002.xlsx-Hoja1-Downregulated_genes_in_fibroblasts_transduced_with_GPA_and_treated_with_RA_and_EGF_P-value_0_01_FC_2
Caption: grown in RA&EGF was compared to that from non-treated control hFIBs cells (S1 and **S2**)  Downregulated genes in fibroblasts transduced with GPA and treated with RA and EGF.(XLSX)  Click here for additional data file
Genes (1456): LY6K, AURKB, OLFML2B, MKI67, RAPH1, CEMIP2, PHLPP2, KCTD15, DDIAS, CAPG, HYLS1, AFF3, SYNC, MCMBP, PRC1, DKK3, STK17B, MYOF, MTMR2, ITGB3BP, PABPC5, SNX7, JPH2, KIF11, DUT, EIF4EBP1, MAP4K5, SLC6A9, BAALC, DPT, STX2, RAB3B, CCSER2, OIP5, CTTNBP2NL, CDCA7, NIBAN1, RHOBTB3, HRH1, KIF20A, MCU, FUT8, SLC38A5, TMTC3, MAD2L1, LGALS1, SORBS2, PDC, PLAC9, CCDC138, ADK, BUB1, NEK2, BRCA1, PLK1, RAD54B, VANGL1, TAGLN, ANXA8, STC2, ANXA2, HHIPL2, PAWR, CARS2, NDUFAF2, GMFB, SPDL1, ARHGAP29, SLIT3, UBASH3B, RAD21L1, NDST1, DMC1, SGCE, TCOF1, TRNP1, CTPS1, ATG16L2, RNF168, SH3BP4, KDSR, HINT1, MCUR1, NUP155, CEP112, PCNT, TRMT9B, KLF17, GPR65, FARP1, TES, CENPM, IL13RA1, FRMPD3, ITPR3, SPC25, DEGS1, CKS2, FANCD2, SOX11, HR, CSMD2, LHX9, CDH13, BST1, XDH, CALU, TTK, B3GALT5, EZH2, MAPK9, DBI, SFRP2, SLC9A6, MCM8, MIS18BP1, ZDHHC6, S100B, PEA15, AGPAT4, RAD18, UGGT2, TMOD2, PSRC1, PFKP, PFKM, DIAPH3, VRK1, BCL2, PDCD1LG2, RGS4, ITGBL1, CENPA, GPSM3, LIMCH1, TFAP2A, POLE2, RANBP1, CC2D2A, KRT34, SEC22C, FIRRM, SCLT1, GDF6, TRIP13, FOXM1, DLGAP5, ADAMTS1, JCHAIN, ZWILCH, SRSF2, OPHN1, SH2D5, H4C3, BORA, SLC1A4, SLFN12, ECM2, ROCK2, SPC24, FKBP10, F10, CBX3, TM4SF1, OPCML, CLSPN, GABBR2, DTL, RMI2, POLE, NUDCD1, ERCC2, DYNLT5, SKIC3, ZNF736, TSC22D3, UCHL1, CSRP1, RCAN3, PIP4K2A, SACK1D, CHST3, OLR1, SOAT1, FOXRED2, PAPSS2, DCK, C4orf46, CENPO, GNG2, PLOD2, SGK1, CDIN1, TPM2, MBNL2, ZBTB8A, HOXD10, FHL1, CRIM1, RGS20, TULP3, E2F1, TRPV2, TJP2, STK38, CUBN, MEX3D, GGH, RAI14, FRAS1, PSIP1, CGB8, SKA1, TROAP, PDZD11, SIGLEC10, KCTD9, STEAP3, TRIM2, SHMT1, CDH2, RSU1, RNF34, RAD51D, HAUS1, NEDD4, CEP152, SLC4A4, SYNE2, LPXN, NPAS1, CDKN2D, MBOAT1, KIAA1549L, SPAG5, TECTB, SHCBP1, GINS4, HFE, ZNF492, SYNDIG1, PACSIN3, FSTL1, BMPER, RAP2A, GPR19, PTTG1, CPT1C, CENPK, MANEA, RCC1, MICB, VPS35, LGR4, C3orf52, DEK, TLNRD1, AUNIP, RAP1GDS1, LIG1, CCBE1, TMX3, CHORDC1, PSG9, ANXA5, RPL39, FKBP11, ZNF367, ELOVL2, NTNG1, CAMSAP2, NECTIN3, DNER, SNAPC1, CSE1L, NCAPG2, RCAN1, PLXNA2, POLD1, ZNF714, FBXO5, KCNS2, DEPDC1, BNC1, F2RL1, SLC1A5, SGPP1, PODN, CSRP2, NT5E, GSTCD, VIT, RCN1, SLC38A2, GBP1, RAB30, LMF2, EXO1, CCDC15, RACGAP1, CENPN, SCML1, CDCA4, BEND6, WDHD1, TPM4, HLTF, ST6GALNAC5, TMEM165, SRSF6, DARS2, NCAPD2, DCPH1, ANGPT1, MMP12, ADGRL4, ATP8B1, EFNB3, ACTA2, RPSA, NOG, SETD7, FOXD1, COL5A1, GTSE1, ATOH8, EMX2, RASGRP1, COL8A1, NUP85, NCAPD3, MGLL, METTL4, ZGRF1, COQ2, NUPR1, HERC3, TGFBR1, LAMB1, GRP, SLC17A9, NLRP1, DIP2C, HUNK, CDC25A, TRAM2, COL5A2, MPZL3, MNS1, RUMY3, ARMH4, PLOD1, QPCT, DNA2, SERPINB8, SMYD3, OLFML3, FRMD5, BBS7, PDIA4, KRTAP1-1, MATN3, KPNA2, PDLIM7, CPS1, BUB1B, ADAMTS2, SEC23A, BCL10, ECT2, GJC1, MRE11, ADAM12, CYBA, SLC43A3, TSC22D2, ANKRD52, MELK, GPX7, RWDD1, YWHAH, CTH, FMN2, ITPRIPL1, GAL3ST4, PARPBP, HIP1, RUMY1, MTHFD2, MTMR6, CPLANE1, EMP3, ADGRG6, OSER1, CNTRL, ABCC9, SLC6A17, TRAF5, NHSL1, KRT14, EPHA3, TFRC, ANKRD40, ITGA8, NT5DC2, MYO7B, SKA3, GOLM1, STOM, SOCS6, EDIL3, CHRM2, LRRFIP1, TUBA1B, RBBP9, ID3, SLC39A10, UAP1, GPAT3, TUBB6, MATN2, TRAIP, ERRFI1, CCIN, TGFB1I1, FGF5, DDAH1, CKAP4, PRLR, PAICS, CKAP2, FXYD5, NRG1, PTPN20, GLYATL1, PLAUR, TRPC4, NEDD9, TMPO, RUMY4, CCN1, ZMYM1, CDCA2, RALA, CDA, TGFA, LMNB1, AEBP1, GSTA1, COL6A6, LOXL2, NTM, PIGK, PBK, AVEN, INCENP, SLC7A5, NEMP1, LAYN, MDFIC, S1PR1, UHRF1, MMGT1, TOP2A, GAS2L3, PLEKHA1, THBS1, KIT, RIBC2, C21orf58, NABP1, LTBP2, FNBP1, NEIL3, POLD3, S100A10, RBL1, SAXO3, PI4K2B, TK1, USP9Y, ARHGAP11A, WDFY1, CTDSPL2, ELN, PRICKLE2, TPST1, PSG5, ZNF711, TSPAN13, NREP, NUSAP1, COL25A1, RASGRP3, TMED5, SELENOS, TPX2, MMP3, WDR76, PRKAB2, RAN, SEMA3D, TMEM47, DSN1, CEP135, CENPW, EMP1, ZCCHC8, CCDC77, CCNC, CMKLR2, SHROOM3, NRM, TMEM14A, MYOM3, AMOTL2, KCNJ8, PDLIM5, HELLS, FKBP7, LOX, ZNF536, DNAJB11, EXOSC9, NRAS, P4HA3, RECQL, C18orf54, CEBPG, KIF14, AFG2A, ALCAM, DGKI, IL21R, CALD1, RMI1, SLC9B2, GALNT15, PSAT1, MYBL1, SLC8A1, ITGA6, ORC1, EEF1B2, NUP107, ANO1, MCM5, PSMC3IP, TMEM106C, F2R, CCDC82, BCAR3, TSPAN18, KIRREL3, RASSF8, SPTLC2, AMD1, CALHM5, CRISPLD1, SEMA7A, PDE4B, CCDC150, KITLG, C2orf69, RAD21, FIGNL1, GREM2, FBLIM1, LSM8, SLC4A8, CBX5, CITED2, CMPK1, PLAC8, RAD51AP1, TICRR, LDLRAD4, CEP57, GBP5, MEAK7, ORC6, PODNL1, BFAR, SMS, MXRA5, ANGPTL2, MYOCD, PGBD1, NXN, SNX24, PHTF2, ARSJ, CHD1L, HROB, NR1D2, TAFA5, ZNF391, PRKD3, QTRT2, FOSL2, TPM1, ZC2HC1A, MT1F, ATAD5, SASS6, RTTN, TSEN15, POSTN, GREM1, CDK1, GPER1, ITGA11, GPX8, ANG, ID1, DNMT1, RHOBTB1, APOBEC3B, S100A11, OSTC, GINS2, SERPINB7, MANF, CENPU, TTC39B, KRTAP2-3, VPS50, MSRB3, MYBL2, CCNF, SSPN, ABI3, LPAR1, ANXA6, NGF, CAP2, PPIP5K2, PLP2, ANO6, UBE2C, ZNF281, POU5F1, FEN1, EXOSC8, MALT1, NCAPG, JPT1, ZNF695, FBXO43, PAM, C1QTNF3, KRT19, MKX, FAM111B, PDCD5, ASPM, LRRC3, HAPLN1, EMP2, CDCA3, SH2D4A, RHNO1, FAM110B, ERCC6L, NUDT5, STAG1, LMNB2, GALNT5, CENPE, PIF1, MOCOS, B3GLCT, CCNB1, RIN2, RFC3, MCM7, TIFA, TRIM59, LRR1, SGIP1, KLF7, CDKN3, ASF1B, CYP24A1, FANCA, NPY4R2, BIRC5, NCEH1, NUP205, LIN54, SLC16A5, CHAF1A, APPL2, C11orf87, VEGFC, PLAGL1, C1QTNF2, UACA, PTPRB, MEGF6, SPOCK1, PSG4, KIF18B, SCG5, CEP78, WNT5A, IL18, SLC38A1, E2F7, CENPQ, MYO10, NMT2, MZT1, AOPEP, NBPF8, TFDP1, PRR11, DPY19L1, DDR2, ARHGAP19, CTNNAL1, PADI1, CSPG4, CHEK1, LOXL3, SLC9D1, CERCAM, RRAS2, ERGIC1, SANBR, ANTXR1, PRCP, CYCS, RAD51, DIPK1A, KIFC1, HMGB3, CDK15, KCNJ15, GPSM2, CBS, ITGAE, CCDC18, RFC2, ZNF90, RRM2, DIRAS1, RAB32, CNTN3, PI16, PKMYT1, TM4SF4, TTF2, TCHP, PTPDC1, NEDD4L, NUP43, GNGT2, UBL3, DBF4, SBSN, PDIA6, SH3BP5L, TRIML2, CCNE2, COL15A1, MCM10, KNSTRN, LRRC15, ARHGAP11B, SNX25, SSTR1, MYO1C, HMGB1, POLA1, NUP35, IPO9, NPTN, DACT1, CENPI, FLRT2, KNTC1, TMEM243, KRTAP1-5, FANCC, CACNA2D1, DSP, JCAD, SMARCA1, TSPAN10, POLQ, NEDD1, DKK1, PRTFDC1, PGM3, AFAP1, DUSP1, FMN1, HERC4, RBM3, RNF182, PLCB4, LHFPL6, ACRV1, FGFR2, SHISA3, XYLT1, RECK, ETS1, NPR3, PRSS12, CCDC80, ESPL1, GALNT6, CCDC14, FOLR3, MPP4, FANCI, NOX4, CNTNAP1, POLA2, PRSS23, CIP2A, SAMD4A, BACE1, SGCB, PIMREG, SEPTIN10, ANKRD28, STMN1, CEP57L1, CHN1, KRT33B, WDR62, HADH, SRSF7, CDHR3, ICMT, CTHRC1, ZNF730, SSR2, KIF4A, ANKRD26, MFAP5, SRSF1, PLK4, ZNF217, CABCOCO1, ZNF33B, GNPNAT1, MCM2, ACOT9, SGO1, TEDC2, XIRP1, RBMS3, CCDC74B, HAUS8, PODXL, FZD7, CPPED1, HASPIN, NUDT15, NLN, RUMY2, SLFN13, UBE2S, SGCD, CKAP2L, RANGAP1, MASTL, LRRC40, IQGAP1, B4GALT4, TCF19, STXBP6, CDC20, TYMS, PLCD1, CNPY4, RBBP7, MND1, ADAM19, ZW10, HMCN1, SGMS1, NBPF9, ARPC5, RBM47, COL4A1, POC1A, SPMIP5, XPOT, TRIM55, MAP3K3, HSPB7, ARMCX2, DPP4, CLEC14A, AMPH, TOX, PARP2, USP1, STK32B, TCAF1, EMILIN2, KIF23, SMC1A, DPYSL3, ANP32E, SMURF2, BUB3, MALL, FBXL7, CD24, DCBLD1, BACE2, SAE1, PHACTR2, ZNF93, BOD1, SLC31A1, SMC4, GLT8D2, TRAM1L1, COMMD2, CAMK4, PRPF4, TCF7L2, COTL1, TMED2, FKBP9, JDP2, YAP1, SOCS5, CDC7, ZNF85, PRIM1, IKBIP, MN1, CLIP1, TENT5B, PEAR1, KCNQ5, NUAK1, TIMELESS, ULBP2, ABI3BP, SCUBE3, PHLDB2, SLC7A6, RNFT2, ERBB2, CDC25B, RFC5, SMC2, SMAGP, HMSD, FBXL3, NCALD, SLC2A10, TOPBP1, TSPAN2, IRAG1, ZYG11A, DNAJC9, CDH4, POGLUT2, FAM171A1, EEA1, ZWINT, RABGGTB, SLC22A15, TACC3, DBF4B, SRSF10, OXTR, GABRE, UGP2, SERPINE2, RFC4, SKA2, SEC61G, CCNB2, CDCA5, PIEZO1, CPAP, FMOD, F3, EBF2, COL16A1, SELENBP1, IPO5, C5orf34, HAUS3, IL13RA2, PGK1, AURKA, MYPN, HERPUD1, NLGN1, TRIM58, STEAP1B, H2AZ1, PRPS1, STIL, AP3M2, TAF1D, GINS3, S100PBP, ZNF823, SIPA1L1, HACD2, TCF21, RRM1, HSD17B11, KIF20B, LRP11, EDN1, SEPHS1, FGFRL1, NEO1, CGB5, ATPSCKMT, CRYZ, FAT3, KATNAL1, CCNG2, KRT7, EXT1, P3H3, AK5, AUTS2, OTOGL, FBXO17, CCDC8, MOK, MESD, CEP164, NCAPH, WNT5B, WEE1, GEN1, ALDH9A1, SNAI2, FKTN, E2F2, FGF2, SACS, WWC1, MBOAT2, KIF15, NFASC, RPGRIP1L, NDC80, KCNA7, BRCA2, IER3IP1, C9orf40, CCN2, ASPH, DOCK5, POGK, ANXA8L1, CEP55, TMEM87B, ARID5B, SMIM13, PRIMPOL, SUV39H1, NFIB, OPN1SW, TMED7, POLE3, RAD9B, LBH, FBL, MCM3, VIM, TMEM18, CHD3, HJURP, RECQL4, RFWD3, PPP1R3C, TGFBI, TEDC1, PBX3, GNG12, SLC25A43, TRDMT1, CENPH, DIAPH2, RPS27A, FGF1, DHFR, CDK2, CD59, GPR85, MTBP, CBX1, STT3A, CNST, PDIA5, RTKN2, POGLUT3, ADRA1B, GALNT10, CDH11, PRR16, RCN2, PIP5K1A, MOXD1, KIF2C, ZNF724, TBC1D31, CHEK2, NCF2, SMYD2, NDC1, DDX11, MIS18A, TLR4, PMP22, FAP, HACD4, NBPF1, TUBA1C, CFL2, HSPA2, LIN9, TNFSF4, ADAMTS4, TNC, SGO2, DCN, XRCC2, EFEMP1, EFEMP2, PPP4R1, ZNF257, PHF19, RAB23, ALPK2, FST, IQGAP3, PEG10, HTRA1, CDC42EP3, PRKD1, CCNA2, MCM6, SUV39H2, PHGDH, OAT, GRAMD1C, RALGPS2, NEGR1, SNX30, LDB2, AKR1E2, SLC25A24, G2E3, DCLRE1B, SCRN1, BRIP1, CCDC34, ANLN, CGB7, SGMS2, DPH3, MCM4, PARVA, GRIA3, ATP11C, EME1, SKP2, TUBB, ULBP3, BCAT1, ACAA2, ARSK, ZNF41, ANKLE2, TEK, PAMR1, TMEM200A, PTGS2, COMP, RTL3, KRT81, SGCG, CREB3, PCDH18, CRISPLD2, RNASEH2A, STK26, HACD1, VGLL3, CDCA8, CEMIP, TENM2, KANK1, RPL34, CDT1, TRIM26, MYADM, NAV3, BLM, P3H1, THAP10, CLN6, ARL10, ABCB10, LMO7, FGF14, RPA3, MSH2, FGFR3, SLC25A30, HMGA2, CENPF, CERK, GLIPR2, E2F8, BARD1, KNL1, NSD2, MTURN, ERICH5, RPS6KA2, TACR1, CBR3, TENM3, NEK7, CNRIP1, DNAJC10, GADD45B, USP28, LCLAT1, FOSL1, TMC7, SLC44A2, SLC16A1, ENPP2, CDC45, NBPF15, MYH10, FH, FZD4, DPY19L4, HMGN3, IL7R, ABL2, ARL6IP1, EHD3, KPNB1, TMEM132B, CYTL1, PRR5L, ARNT2, TTL, C12orf75, SNRNP48, NUF2, LRRC8C, TBC1D2, SLCO2A1, MTHFD1, MYL9, SERPINE1, FILIP1L, CSTA, GPAT2, SLC2A3, FANCM, CHAF1B, FZD2, ARHGEF39, RDM1, CYTH3, IGFBP7, AXL, ZNF726, EPB41L3, MPZL1, SRSF3, MAGT1, PTPN9, PRIM2, MPHOSPH9, SLFN11, ANKRD1, SYDE1, TUBB4B, RPS6KA6, FRMD6, COL5A3, RFTN1, ZDHHC13, CDC25C, SLC7A1, IGFBP6, ESCO2, RAD54L, KLF6, HSPA13, LGMN, DSEL, CCDC152, FAM111A, TMEM237, PCK2, FIBP, ZNF804A, ANKRD13A, BDH2, KCTD10, NOSTRIN, HYCC1, MSH3, TRAF3IP2, SHMT2, SWAP70, RANBP6, ERG, ALDH7A1, RIMS1, SMAD9, SYTL3, PPIB, VXN, COL17A1, NIPA2, FBLN5, ATP10A, PDIA3, PRKG1, UBE2T, KIF18A, KIF22, HLA-DRB1, SDC1, MICAL2, GNB5, H2AX, PTN, RBBP8, SCARA3, COL11A1, BICC1, CDC50B, TEX30, PERP, DSCC1, ASNS, CEP83, FAR1, GLIPR1, LAMA4, C5AR2, MARCHF4, CEP128, VAT1L, HAS2, DRD1, EML1, SUCLG2, ACTC1, CNTROB, C5, PLS3, HMGB2, FBN1, SH3D19, BEX1, OTUD3, SGTB, PSPH, RPL39L, ZFP37, CXCL12, CHTF18, CKS1B, HPRT1, HECW2, IRX3, GMNN, FANCB, KIF24, ANGPT4, ATL3, PRRX2, TRAK1, FBXO21, TLX2, SLC35B4, CACYBP, ALDH1L2, TRIM6, RAD1, ADAM9, PCOLCE2, COL4A2, SH3TC2, PCLAF, GLS, CGGBP1, DEPDC1B, SEMA3C, GLYATL2, RPL22L1, TONSL, KIF7, LRRC2, FERMT2, UBTD2, CDC6, CAVIN3, MMS22L, C6orf132, GANC, SEC11A, SGPL1, KRTAP4-12, SLC25A40, NASP, VKORC1L1, CA12, CENPL, ENPP1, MTFR2, DTYMK, STING1, PLEK2, GINS1, APOLD1, PXDN, PKD2, RGMB, NEMP2, HMMR, FANCG, CD109, KIF4B, LY96, PCOLCE, KIF17, ESYT1, FSD1, CEP120, ERLIN1, CEP126, EVA1A, HAUS6, ATAD2
